Paper: PMC5375887
Source: Rummagene, which extracts columns of genes from supplementary tables. Genes are given as human symbols even where the study used another organism, and not in the table's order.

Column: sensors-17-00601.nxml--Feature
Caption: Sensors Sj are assigned to algorithms Ak resulting in a set of features F. **Table 5**  Generated features of the orchestration procedureF1F2F3F4F5F6F7
Genes (5): F3 ATP5PF F7 F2 F5
